Paper: PMC10341551
Source: Rummagene, which extracts columns of genes from supplementary tables. Genes are given as human symbols even where the study used another organism, and not in the table's order.

Column: ijms-24-10718.pdf-0-Gene
Genes (16): CDKN1A ENPP1 FNDC5 FTO GCKR HSD17B13 IFNL3 KLF6 LPIN1 LYPLAL1 MBOAT7 MERTK PNPLA3 PPP1R3B SOD2 TM6SF2
